Paper: PMC9945193
Source: Rummagene, which extracts columns of genes from supplementary tables. Genes are given as human symbols even where the study used another organism, and not in the table's order.

Column: fspor-05-1092050.nxml--Gene_symbol
Caption: The specific changes in CpGs sites according to Th17 pathwaýs genes are descried in **Table 2**  Cpgs sites in genes related to Th17 cell differentiation pathway changed with exercise trainingHLA-DMBHLA-DOAHLA-DQB1IL1RAPIL23RIL2RAMAPK10NFATC3TGFBR2
Genes (9): MAPK10, HLA-DQB1, NFATC3, TGFBR2, HLA-DMB, IL2RA, IL23R, HLA-DOA, IL1RAP
